Paper: PMC13724468
Gene lists read by software from the paper's tables and supplementary files (Rummagene). Names were converted to human gene symbols, whatever the organism studied; row order is not kept.

Column: v1.xml-Table_1-Gene_mouse
Genes (15): AQP4, BCL6, C3, C5, CCL2, CNTF, CSPG4, CXCL13, FGF17, GAPDH, GFAP, IL6, MBP, OLIG2, PRDM1
